Paper: PMC11597706
Source: Rummagene, which extracts columns of genes from supplementary tables. Genes are given as human symbols even where the study used another organism, and not in the table's order.

Column: pharmaceuticals-17-01507.nxml-Table_1-Gene_Name
Genes (12): XDH, PRPS1, SLC22A12, SLC17A3, ABCC4, SLC2A9, ABCG2, SLC22A11, HPRT1, SLC17A1, SLC17A4, SLC22A13
